Gene lists read by software from the paper's tables and supplementary files (Rummagene). Names were converted to human gene symbols, whatever the organism studied; row order is not kept.

Genes (10): C12orf57, C2, C3, C4A, C5, C6, C7, C9, CA1, CR1
Column: DataSheet1.DOCX-0-Name
Caption: The F2 mapping populations were constructed from a cross between heterozygous Osrad5**1**  The list of primers used in this study  Click here for additional data file

Paper: PMC4019848
